Paper: PMC9210523
Gene lists read by software from the paper's tables and supplementary files (Rummagene). Names were converted to human gene symbols, whatever the organism studied; row order is not kept.

Column: IJMR-154-732.nxml--Gene
Caption: in this assay were designed using Primer-BLAST software and the details are mentioned in **Supplementary Table I**  Rabbit primers used to study the expression of cartilage-specific genesForward primerCOL2A1SOX9ACANCOL10A1GAPDH
Genes (5): COL2A1, SOX9, ACAN, GAPDH, COL10A1
